Source: Rummagene, which extracts columns of genes from supplementary tables. Genes are given as human symbols even where the study used another organism, and not in the table's order.

Genes (8): OCA2, IL18, PLOD1, CRP, INS, IL6, BRD2, TBXT
Column: 13048_2019_Article_548.nxml--Unnamed_0
Caption: between serum HSP70 and hormones as well as inflammatory factors were also investigated (Table **2**)  Spearman rank analysis for the correlation of HSP70, hormones and inflammation factorsTPE2FSHLHINSIL-6TNF-αIL-18CRP

Paper: PMC6688372
